Paper: PMC13763265
Gene lists read by software from the paper's tables and supplementary files (Rummagene). Names were converted to human gene symbols, whatever the organism studied; row order is not kept.

Column: v1.xml-Table_1-Gene
Genes (5): BMP2 RUNX2 ALPL ACTB BGLAP
